Paper: PMC11737215
Gene lists read by software from the paper's tables and supplementary files (Rummagene). Names were converted to human gene symbols, whatever the organism studied; row order is not kept.

Column: 13287_2024_4090_MOESM1_ESM.docx-0-Target
Genes (6): LPL RPLP0 PPARG SOX9 FABP4 ACAN
